Paper: PMC6416067
Gene lists read by software from the paper's tables and supplementary files (Rummagene). Names were converted to human gene symbols, whatever the organism studied; row order is not kept.

Column: v1.xml-Table_2-Gene; v1.xml-Table_3-Gene
Genes (13): AGER, CHRNA5, CYP2A6, DLC1, DSP, FAM13A, HHIP, MMP12, RARB, RIN3, TET2, TGFB2, THSD4
